Paper: PMC7749840
Gene lists read by software from the paper's tables and supplementary files (Rummagene). Names were converted to human gene symbols, whatever the organism studied; row order is not kept.

Column: NIHMS1624511-supplement-1.pdf-0-PLAA
Genes (13): ADAM17, CYP26B1, HYAL2, IRF3, LIPA, MMP8, PF4, PPBP, PSEN1, SAA1, STARD7, STAT5B, TLR6

Column: NIHMS1624511-supplement-1.pdf-0-ABR
Genes (13): APPL2, BCR, FNDC4, GSTP1, ISL1, MEFV, NLRP3, NLRX1, NT5E, PTPN2, RB1, SMPDL3B, TNFAIP3

Column: NIHMS1624511-supplement-1.pdf-0-PRKCA
Genes (13): ADRA2A, C3, CHST2, EDNRA, IL18, IRF3, ITIH4, MDK, NDST1, PDE5A, PIK3AP1, PLAA, TNFAIP3
